Paper: PMC4286477
Gene lists read by software from the paper's tables and supplementary files (Rummagene). Names were converted to human gene symbols, whatever the organism studied; row order is not kept.

Column: leu2014261x2.xlsx-Table_S1-Supplementary_Table_2_Genes_Subjected_to_targeted_sequencing
Caption: Click here for additional data file
Genes (34): BTG3, ARID1A, BRD7, BTG2, ALPK2, BRIP1, ACTB, ARID2, ALMS1, BTG1, BCL10, ASXL1, BCR, BCL6, ARID1B, B2M, BRAF, BLNK, BRD4, ABCA7, ARID3A, ANKRD11, BCL2, BCL11B, BRD2, APC, BCL9, ATM, ABL1, BTK, BCL7A, BCORL1, BCAS3, BRCA2

Column: leu2014261x2.xlsx-Table_S1-Unnamed_1
Caption: Click here for additional data file
Genes (32): CDKN3, CUL9, CARD11, CD70, DDX3X, CCDC80, CCND3, CTCF, BTLA, CHD8, CTSS, CD36, CELSR2, COL6A3, CREBBP, CXCR4, DKK2, CNOT1, CDKN2A, CDKN2B, CHD2, CD200, CRLF2, CD79A, CD79B, COL4A2, CMYA5, CDH23, CD58, CIITA, CHD1, CCND1

Column: leu2014261x2.xlsx-Table_S1-Unnamed_2
Caption: Click here for additional data file
Genes (34): ETV6, GNA13, HDAC7, FOXO1, IDH2, DST, DMD, G6PD, EED, EPHA7, STRIP2, FAS, FLT3, GATA2, IKZF2, DNMT3A, HUWE1, FBXW7, ECT2L, GNAS, GNB1, HEATR1, ETS1, GATA3, EBF1, HCK, IKZF1, GATA1, EP300, FYB1, EZH2, FAT4, IDH1, FBXO11

Column: leu2014261x2.xlsx-Table_S1-Unnamed_3
Caption: Click here for additional data file
Genes (32): MYD88, MED12, MYC, KIF20B, IRF4, MEF2B, LEF1, KMT2A, MYCN, MEF2C, KLHL6, JAK3, MAP4K1, MALT1, IL7R, MAP3K14, KIT, KDM6A, KRAS, IKZF3, MKI67, LMO2, KDM4C, IRAK1, JAK2, LRRK1, MUC16, JAK1, MPDZ, NF1, MAPK1, IRF8

Column: leu2014261x2.xlsx-Table_S1-Unnamed_4
Caption: Click here for additional data file
Genes (34): PAX5, PIK3CG, POSTN, PASK, NOTCH3, PDS5B, PIM1, PARD3, NFKBIA, PIK3R1, PHF6, PRDM1, PDGFC, PLCG1, OR6K3, PDGFRA, NR3C1, NRAS, NFKBIL1, NUP214, PTEN, PLCG2, PASD1, PHLPP1, PBRM1, NPM1, NOTCH1, PRKDC, POU2F2, PDGFRB, NOTCH2, PCLO, P2RY8, NFKB2

Column: leu2014261x2.xlsx-Table_S1-Unnamed_5
Caption: Click here for additional data file
Genes (34): PTPN11, STAT5B, SYK, SOCS1, RFXAP, SMARCA4, SAMD9, SF3B1, SYNE1, RNF213, RELN, SETD2, SMAD2, STAT6, SMARCA2, SUZ12, STAT3, SRSF8, SENP6, SMARCB1, RUNX1, RFTN1, SH2B3, RB1, SETBP1, TAF1, RFX7, REL, SLITRK6, RABGGTA, SIRT6, SRSF2, SGK1, RAPGEF1

Column: leu2014261x2.xlsx-Table_S1-Unnamed_6
Caption: Click here for additional data file
Genes (33): VPS13A, UBE2A, UGGT1, TP63, UNC5C, TNFAIP3, ZMYM3, WWOX, WT1, UGT1A7, TET1, UNC13B, U2AF1, TBL1XR1, TP53, ULK4, TNFSF9, TRAF3, CDC50A, TNFRSF14, ZRSR2, ZBTB21, ZNF608, TAL1, XPO1, ZNF708, TTC27, TCF4, UNC5D, ZFHX3, TET2, TYK2, ZAP70

Column: leu2014261a.nxml--Gene
Caption: **Table 1**  Protein-affecting variants by gene and caseALMS1ALPK2APCARID1BARID2ATMBCL6BCL9BCORL1BRCA2BRD4BRIP1CD58CDH23CHD8CIITACMYA5COL6A3CREBBPCUL9DDX3XDNMT3AFBXW7FOXO1FYBIDH2IL7RIRF4IRF8JAK3KDM4CKDM6AKIAA1618LRRK1MLLMLL2MPDZNF1PASD1PASKPCLOPHLPPPLCG2RELNSAMD9SETBP1SMARCA2STAT5BTET1TET2TNFAIP3TNFRSF14TP53TRAF3ULK4ZAP70ZFHX3ZMYM3ZNF608
Genes (58): COL6A3, KDM4C, PASD1, RNF213, CUL9, TP53, ZAP70, BRD4, FOXO1, STAT5B, SMARCA2, CHD8, MPDZ, LRRK1, JAK3, ZFHX3, ZMYM3, NF1, ALMS1, IL7R, TNFAIP3, ZNF608, DNMT3A, KMT2A, ALPK2, CMYA5, CD58, KDM6A, ATM, ARID2, TRAF3, SAMD9, TNFRSF14, PASK, ULK4, CDH23, CIITA, TET2, ARID1B, BRCA2, PLCG2, BCL9, CREBBP, IRF8, IDH2, TET1, DDX3X, PHLPP1, BCL6, FBXW7, BCORL1, PCLO, SETBP1, RELN, IRF4, APC, FYB1, BRIP1
